Paper: PMC6052513
Source: Rummagene, which extracts columns of genes from supplementary tables. Genes are given as human symbols even where the study used another organism, and not in the table's order.

Column: 12944_2018_806_MOESM1_ESM.docx-0-Gene
Caption: in either the energy regulation (candidate) genes or GWAS implicated (non-candidate) genes (Additional file **1**)  Table S1. Reference information of the SNPs included in the study. LEP: Leptin, LEPR: Leptin Receptor, FABP2: Fatty Acid Binding Protein 2, FTO: Fat Mass and Obesity associated, GRB14: Growth factor receptor bound protein 14, ST6GAL1: Sialyltransferase 6 galactosidase 1 protein, VPS26A: Vacuolar protein sorting associated protein, HMG20A: High mobility group protein 20 A, AP3S2: Adaptor related protein complex, HNF4A: Hepatocyte nuclear factor 4 A. the Global MAF values are taken from SNPedia, while the p-value indicates the significance of difference between the GMAF and the MAF observed in the current study. (DOCX 31 kb)
Genes (10): VPS26A, GRB14, HNF4A, ST6GAL1, AP3S2, LEP, FTO, FABP2, HMG20A, LEPR

Column: 12944_2018_806_MOESM1_ESM.docx-1-Gene_symbol
Genes (21): SLC39A8, QPCTL, MAP2K5, SH2B1, MTIF3, HS6ST3, MTCH2, CADM2, BDNF, FTO, HNF4G, ADCY9, TFAP2B, NUDT3, NRXN3, FAIM2, SEC16B, ZZZ3, RPTOR, LINGO2, GNAT2
